Gene lists read by software from the paper's tables and supplementary files (Rummagene). Names were converted to human gene symbols, whatever the organism studied; row order is not kept.

Genes (75): ACSF3, ADAM23, ADD2, ANKRD34C, ATP2B1, BAHCC1, BASP1, BHLHE22, CALY, CLPTM1L, CLVS2, CYRIA, DPYD, DUSP6, EFNA2, EFNB2, EFR3B, EPCAM, FANCL, FHIP2A, GALNT2, GFRA2, GNAO1, GRIN2A, H2BC18, KCNA4, LARGE1, LHFPL4, LRRC3B, MEF2C, MEX3C, MPRIP, MSRA, MYL10, MYT1L, NCAM2, NFIA, NKX2-2, NKX6-2, NSG2, NTM, NXPH2, OSBPL6, PDGFRA, PHYHIPL, PMFBP1, POLG, POU3F2, POU3F3, POU3F4, RBM19, RHCG, RIMBP2, SCN8A, SEPTIN7, SLC6A3, SLC7A11, SLITRK5, SOX1, SOX2, SOX21, SOX8, SPOCK1, SRRM4, SVOP, SYT16, TAB2, TMEM132C, TOPAZ1, VSTM2A, XKR4, YPEL2, ZFHX4, ZIC1, ZIM2
Column: pone.0130028.s004.xls-non-coding_RNA_enriched_in_brai-neighbouring_gene
Caption: cortex. Out of these, we identified 49 brain-enriched and 38 group-enriched (including brain) lncRNAs (**S2 Table**)  Brain-enriched lncRNA.(XLS)  Click here for additional data file

Genes (325): ABCB1, ABCG2, ABI3, ACAT1, ACAT2, ACBD5, ACTL6B, ADCYAP1R1, ADD2, ADGRA1, AIF1, AK5, AKAP1, AKAP5, ALDH6A1, ALDOC, ALYREF, AMER2, AMH, AMPH, APLP1, AQP4, ARHGEF10L, ARNT2, ARSA, ASCL1, ATCAY, ATP1A3, ATP1B2, ATP2B1, ATP2B3, ATP5PO, ATP6V1G2, ATRX, ATXN2, B3GAT1, B4GALNT1, BAIAP2, BCAN, BCAP31, BRAF, BSN, BUB3, C11orf87, C1QTNF4, C2orf80, CACNG8, CADM2, CADM3, CAMK2A, CAMK2B, CAMKV, CAMSAP2, CANX, CARNS1, CASKIN1, CAV1, CCNT1, CCT5, CDC37, CDC5L, CELF4, CELF5, CEND1, CHAMP1, CLEC2L, CMTM5, CNDP1, CNP, CNTN2, CNTNAP2, CNTNAP4, COPS5, COX4I1, CPNE6, CREG2, CS, CSTF2, CTNNA2, CTNND2, CUEDC1, CYB5R1, DCLK1, DCLK2, DCTN2, DDX1, DIPK1C, DLAT, DLGAP3, DLX1, DNAJB11, DNAJC6, DNM1, DPF1, DPYSL5, DRD5, ECHS1, EIF3A, EIF3I, EIF4ENIF1, EIF4G3, ELAVL2, ELAVL3, ELAVL4, ELFN2, ENAH, ERMN, ETFB, ETNPPL, FABP7, FAIM2, FAM107A, FAM3C, FBXL16, FH, FKBP3, FUS, FXR2, FXYD7, GABBR2, GABRA1, GABRA3, GABRB2, GABRD, GABRG1, GAD1, GAD2, GAP43, GCC1, GDA, GFAP, GLDC, GNAO1, GPKOW, GPM6A, GPM6B, GPR158, GPR17, GRIA1, GRIA2, GRIK3, GRK6, GRM1, GSTK1, GTF2I, HAPLN2, HAPLN4, HEPACAM, HEXIM1, HK1, HNRNPC, HNRNPM, HNRNPR, HNRNPUL1, HPCA, HSF1, HSPA5, HUWE1, ICAM5, IDH3G, IMPACT, INA, ITGAM, ITPKA, KARS1, KCNB1, KCNC1, KCNH1, KCNJ3, KIAA0753, KIF1A, KIFAP3, KIRREL3, KLC2, KLHL32, KPNB1, KTN1, LAMP1, LMAN1, LUC7L3, MAG, MAGED2, MAOB, MAP1A, MAP1B, MAP2, MAP4, MAPK8IP2, MBP, MLC1, MLF2, MOBP, MOG, MPHOSPH8, MRPS22, MT3, NAE1, NALF1, NAPB, NBL1, NCAN, NCDN, NDUFA8, NECAB1, NECAB2, NKAIN3, NOL4L, NPM1, NPTXR, NPY, NRCAM, NRGN, NUP62, OBI1, OLFM1, OLIG2, OMG, OPALIN, P2RY12, PACSIN1, PAX6, PCDHA1, PCSK1N, PDHX, PDYN, PITRM1, PLP1, PNMA3, POLR2F, PPP1R13B, PPP1R15A, PPP1R8, PRKCG, PRKDC, PSAP, PSME3, PTPN5, PTPRN, RAB3A, RAB7A, RALY, RALYL, RANGAP1, RBFOX1, RBFOX3, REEP2, RFX4, RPH3A, RPN2, RTN1, S100B, SAP18, SART1, SCAF4, SCAF8, SCG3, SCN2A, SEPTIN3, SERPINI1, SEZ6, SF3A1, SF3A2, SH3GL2, SH3GL3, SHMT2, SIKE1, SIRT2, SLC17A6, SLC17A7, SLC1A2, SLC1A3, SLC32A1, SLC35F1, SLC4A10, SLC6A1, SLC6A12, SLC7A14, SLC8A2, SLITRK1, SMARCB1, SMARCE1, SNAP25, SNAP91, SNCA, SNCB, SND1, SPHKAP, SRSF6, ST13, ST18, ST8SIA5, STUB1, STXBP1, SULT4A1, SV2A, SV2B, SYN1, SYNGR3, SYNPR, SYP, TAF4, TAFA1, TARDBP, TGOLN2, THRAP3, TMEM132B, TMOD2, TNR, TOLLIP, TOM1L2, TOP1, TOP2B, TPPP, TPR, TRAP1, TSG101, UBTF, UCHL1, UPF3B, USP10, WDR37, XRCC1, ZC3H15, ZC3H18, ZNF830
Column: pone.0130028.s006.xlsx-Blad1-Gene_name
Caption: Immunohistochemistry (IHC) results for >300 proteins, including 190 brain-enriched proteins (**S4 Table**)  Gene and Antibody information, summary of antibodies used for IHC analysis.(XLSX)  Click here for additional data file

Genes (324): ABCB1, ABCG2, ABI3, ACAT1, ACAT2, ACBD5, ACTL6B, ADCYAP1R1, ADD2, ADGRA1, AIF1, AK5, AKAP1, AKAP5, ALDH6A1, ALDOC, ALYREF, AMER2, AMH, AMPH, APLP1, AQP4, ARHGEF10L, ARNT2, ARSA, ASCL1, ATCAY, ATP1A3, ATP1B2, ATP2B1, ATP2B3, ATP5PO, ATP6V1G2, ATRX, ATXN2, B3GAT1, B4GALNT1, BAIAP2, BCAN, BCAP31, BRAF, BSN, BUB3, C11orf87, C1QTNF4, C2orf80, CACNG8, CADM2, CADM3, CAMK2A, CAMK2B, CAMKV, CAMSAP2, CANX, CARNS1, CASKIN1, CAV1, CCNT1, CCT5, CDC37, CDC5L, CELF4, CELF5, CEND1, CHAMP1, CLEC2L, CMTM5, CNDP1, CNP, CNTN2, CNTNAP2, CNTNAP4, COPS5, COX4I1, CPNE6, CREG2, CS, CSTF2, CTNNA2, CTNND2, CUEDC1, CYB5R1, DCLK1, DCLK2, DCTN2, DDX1, DIPK1C, DLAT, DLGAP3, DLX1, DNAJB11, DNAJC6, DNM1, DPF1, DPYSL5, DRD5, ECHS1, EIF3A, EIF3I, EIF4ENIF1, EIF4G3, ELAVL2, ELAVL3, ELAVL4, ELFN2, ENAH, ERMN, ETFB, ETNPPL, FABP7, FAIM2, FAM107A, FAM3C, FBXL16, FH, FKBP3, FUS, FXR2, FXYD7, GABBR2, GABRA1, GABRA3, GABRB2, GABRD, GABRG1, GAD1, GAD2, GAP43, GCC1, GDA, GFAP, GLDC, GNAO1, GPKOW, GPM6A, GPM6B, GPR158, GPR17, GRIA1, GRIA2, GRIK3, GRK6, GRM1, GSTK1, HAPLN2, HAPLN4, HEPACAM, HEXIM1, HK1, HNRNPC, HNRNPM, HNRNPR, HNRNPUL1, HPCA, HSF1, HSPA5, HUWE1, ICAM5, IDH3G, IMPACT, INA, ITGAM, ITPKA, KARS1, KCNB1, KCNC1, KCNH1, KCNJ3, KIAA0753, KIF1A, KIFAP3, KIRREL3, KLC2, KLHL32, KPNB1, KTN1, LAMP1, LMAN1, LUC7L3, MAG, MAGED2, MAOB, MAP1A, MAP1B, MAP2, MAP4, MAPK8IP2, MBP, MLC1, MLF2, MOBP, MOG, MPHOSPH8, MRPS22, MT3, NAE1, NALF1, NAPB, NCAN, NCDN, NDUFA8, NECAB1, NECAB2, NKAIN3, NOL4L, NPM1, NPTXR, NPY, NRCAM, NRGN, NUP62, OBI1, OLFM1, OLIG2, OMG, OPALIN, P2RY12, PACSIN1, PAX6, PCDHA1, PCSK1N, PDHX, PDYN, PHF24, PITRM1, PLP1, PNMA3, POLR2F, PPP1R13B, PPP1R15A, PPP1R8, PRKCG, PRKDC, PSAP, PSME3, PTPN5, PTPRN, RAB3A, RAB7A, RALY, RALYL, RANGAP1, RBFOX1, RBFOX3, REEP2, RFX4, RPH3A, RPN2, RTN1, S100B, SAP18, SART1, SCAF4, SCAF8, SCG3, SCN2A, SEPTIN3, SERPINI1, SEZ6, SF3A1, SF3A2, SH3GL2, SH3GL3, SHMT2, SIKE1, SIRT2, SLC17A6, SLC17A7, SLC1A2, SLC1A3, SLC32A1, SLC35F1, SLC4A10, SLC6A1, SLC6A12, SLC7A14, SLC8A2, SLITRK1, SMARCB1, SMARCE1, SNAP25, SNAP91, SNCA, SNCB, SND1, SPHKAP, SRSF6, ST13, ST18, ST8SIA5, STUB1, STXBP1, SULT4A1, SV2A, SV2B, SYN1, SYNGR3, SYNPR, SYP, TAF4, TAFA1, TARDBP, TGOLN2, THRAP3, TMEM132B, TMOD2, TNR, TOLLIP, TOM1L2, TOP1, TOP2B, TPPP, TPR, TRAP1, TSG101, UBTF, UCHL1, UPF3B, USP10, WDR37, XRCC1, ZC3H15, ZC3H18, ZNF830
Column: pone.0130028.s006.xlsx-Blad1-Ensembl_ID

Genes (19): ACSBG1, ARHGDIG, ARK2C, CACNB1, CAMK2N1, FREM3, HSPA12A, JAKMIP3, KCNH5, KSR2, LYPD1, NKX2-2, PCDH10, RGMA, SALL3, SCG5, TMEM132A, TMEM74, VAX2
Column: pone.0130028.s003.xlsx-higly_enriched-ensg_id
Caption: expressed in many tissues. Comparing brain to global expression we identified 1,113 enhanced-genes (6%; **S1 Table**)  Brain-enriched and enhanced genes (1113), contains FPKM values of frontal cortex and 26 peripheral organ and tissue types.(XLSX)  Click here for additional data file

Genes (20): C2orf80, CACNG7, CREG2, FEZF2, GFAP, GRM3, KCNJ9, NCAN, NEUROD2, NEUROD6, OLIG2, OPALIN, PMP2, POU3F2, SLC12A5, SLC17A7, SLC39A12, TMEM235, VSTM2B, ZDHHC22
Column: pone.0130028.s003.xlsx-higly_enriched-display_name

Genes (286): ADAM11, ADAM22, ADCY2, ADGRB1, ADGRL3, AGAP2, AGBL4, ANKRD34C, ANLN, ANO3, AP3B2, APBA1, APBA2, ASPHD1, ATL1, ATOH7, ATP1A2, ATP2B2, B4GAT1, BDNF, BEX1, BEX5, BHLHE22, BMERB1, C14orf132, C3orf80, CA10, CA14, CABP1, CACNB4, CADM4, CADPS, CBARP, CDH7, CDK5R1, CDKL5, CGREF1, CHL1, CHST1, CHST6, CIT, CLCN4, CLIP3, CLVS1, CNR1, CNTN1, CNTNAP1, COLGALT2, CORO2B, CPE, CPLX1, CPNE9, CPT1C, CRMP1, CSRNP3, CTXN1, CTXN2, CX3CR1, DAGLA, DBX2, DISP2, DLEU7, DLG2, DNM3, DOCK3, DRD1, DSCAML1, DYNC1I1, EFNB3, EIF4E1B, ENTREP2, EPHX4, EXTL1, FAM171A2, FAM171B, FAM234B, FAM81A, FAT3, FBXO41, FGF14, FSD1, GABRB3, GALNT13, GAREM2, GJC2, GLRB, GNAZ, GPR173, GPR19, GPR3, GPR37, GPR52, GPRC5B, GPRIN1, GRIA3, GRIK2, GRIK4, GRIN2A, GRM7, HCN1, HES6, HEY1, HHIPL1, HS6ST3, HSD11B1L, HTR3B, IQSEC3, JAKMIP1, JAKMIP2, JPH4, KCNA2, KCND2, KCNH8, KCNIP1, KCNIP4, KCNJ6, KCNK12, KCNK4, KCNN3, KCNS1, KCNS2, KCTD16, KIAA0513, KIF5C, KLHL1, KLRC2, KNDC1, LGI3, LMO3, LMTK1, LRFN2, LRFN5, LRP1B, LRRC4, LRRC4B, LRRC55, LRRC7, LRRN1, LRRTM3, LSAMP, MAGED4, MAGED4B, MAGEE1, MAGEE2, MAGI2, MAP6, MAPK8IP1, MAPT, MARCHF4, MCHR1, MLLT11, MMP16, MTCL3, MTMR7, MYH15, NACAD, NALCN, NAP1L2, NAP1L3, NBEA, NCS1, NEFM, NELL2, NEXMIF, NGEF, NLGN3, NOS1AP, NOVA1, NOVA2, NPAS3, NPAS4, NRG3, NRXN3, NTM, NWD2, NYAP1, NYAP2, OPN4, OPRL1, OR2L13, PAK5, PANX2, PCDH11Y, PCDH19, PCDHA1, PCDHA10, PCDHA11, PCDHA6, PCDHAC2, PCDHGA1, PCDHGA10, PCDHGA7, PCDHGB6, PCDHGC3, PCLO, PCSK1, PDXP, PGBD5, PHYHIPL, PIANP, PLCB1, PLEKHB1, PNMA8A, PNMA8B, POU3F4, PPP2R2B, PROKR2, PRR36, PRR7, PRRT3, PTCHD1, RAB33A, RAB39B, RAB3C, RASGEF1A, RCOR2, RESP18, RFTN2, RGS20, RGS4, RGS7, RHBDL3, RNF112, RNF175, RNFT2, ROBO2, RTBDN, RTN4R, SAMD14, SBK1, SCAMP5, SCN3A, SEC14L5, SEZ6L2, SGTB, SH2D5, SHISA9, SLC22A17, SLC24A4, SLC35F3, SLC45A1, SLC6A11, SLC6A15, SLC6A7, SLC7A11, SLITRK3, SMIM43, SNX32, SORCS3, SOX1, SOX2, SPOCK1, SPTBN4, SRGAP3, SSTR2, STAC2, STMN3, STX1A, SYT12, SYT16, SYT17, SYT6, TAFA2, TAFA5, TCEAL7, TGFBR3L, TMEM145, TMEM169, TMEM196, TMEM240, TRIM46, TRPC5, TTBK1, TTLL7, TUBB3, UGT8, UNC79, UNC80, VSNL1, VSTM2A, WASF3, WDR17, WNT10B, ZIC1, ZNF536, ZNF804A
Column: pone.0130028.s003.xlsx-moderately_enriched-ensg_id

Genes (298): ACBD7, ACTL6B, ADCY1, ADCYAP1R1, ADGRB2, ADGRB3, AK5, AMER2, AMER3, AMPH, ANKRD34A, APC2, APLP1, ARNT2, ARPP21, ASCL1, ASIC1, ATCAY, ATP1B2, ATP6V1G2, B3GAT1, B3GAT2, B4GALNT1, BAALC, BCAN, BEND6, BRSK1, BTBD17, C11orf87, C1QL1, C1QL2, C1QL3, C4orf50, CACNA1E, CACNG2, CACNG3, CACNG8, CADM2, CAMK2A, CAMKV, CARNS1, CASKIN1, CBLN2, CDH8, CDK5R2, CELF4, CELF5, CEND1, CHN1, CHRNB2, CLEC2L, CMTM5, CNIH2, CNKSR2, CNP, CNTN2, CNTNAP4, CPNE6, CSPG5, CTNND2, CYP46A1, DACH2, DCLK1, DDN, DGKB, DIRAS2, DLGAP1, DLL3, DNAJC6, DNM1, DPF1, DRP2, DSCAM, EFR3B, ELAVL3, ELFN2, ENC1, ENHO, ERC2, ERMN, FABP7, FAM107A, FAM131B, FAM181B, FEZ1, FGFBP3, FRMPD4, FXYD7, GABBR2, GABRA1, GABRA2, GABRA3, GABRA5, GABRB2, GABRD, GABRG1, GABRG2, GAD1, GAD2, GAP43, GDAP1L1, GLRA3, GNAO1, GNG3, GPM6A, GPM6B, GPR137C, GPR158, GPR162, GPR17, GPR26, GPR37L1, GPR62, GPR75, GRIA2, GRIA4, GRIK3, GRIN1, GRIN3A, GRM5, HAPLN2, HPCA, HPCAL4, HRH3, HS3ST2, HS3ST4, HS3ST5, HTR2A, HTR2C, IL17D, IL1RAPL1, JPH3, KCNA1, KCNA6, KCNC1, KCNC2, KCNF1, KCNH1, KCNH3, KCNQ3, KCNV1, KIAA0319, KIAA1549L, KIF1A, KIF3C, KIF5A, KIRREL3, KLHL32, LGI1, LHFPL3, LHFPL4, LHX2, LINGO1, LIX1, LMTK3, LRRC4C, LRRTM2, LRRTM4, LRTM2, LY6H, MAP1A, MAP1B, MAP2, MAP6D1, MAPK8IP2, MAST1, MBP, MC4R, MCHR2, MEGF10, MEPE, MGAT5B, MOBP, MOG, MT3, MYT1L, NALF1, NAPB, NCDN, NECAB1, NETO1, NIM1K, NKAIN2, NPTX1, NPTXR, NR2E1, NRGN, NRSN1, NRXN1, NRXN2, NTSR2, OLFM1, OLFM3, OLIG1, OMG, OPCML, OR14I1, P2RY12, PACSIN1, PAQR6, PCDH8, PCDH9, PCDHA5, PCDHGB1, PCDHGC4, PCDHGC5, PDYN, PDZD4, PEX5L, PGM2L1, PHACTR3, PLP1, PLPPR4, PNMA2, PRKCG, PRMT8, PRR18, PSD2, PTPN5, PTPRT, RAB3A, RAB6B, RASL10A, REEP2, RGR, RGS7BP, RIMS3, RIPPLY2, RIT2, RLBP1, RPH3A, RPRML, RTN1, RUNDC3A, SCG3, SCN2A, SCN3B, SCRT1, SEPTIN3, SERPINI1, SEZ6, SH3GL2, SHISA7, SLC17A6, SLC1A2, SLC1A3, SLC32A1, SLC35F1, SLC4A10, SLC6A17, SLC7A14, SLC8A2, SLC8A3, SLCO1C1, SLITRK1, SLITRK2, SMIM17, SMIM18, SNAP25, SNCB, SOX11, SOX8, SRRM4, ST18, ST8SIA3, STMN4, STX1B, STXBP1, SULT4A1, SV2A, SV2B, SVOP, SYN1, SYP, SYT1, SYT11, SYT3, SYT5, TAFA1, TAGLN3, TBR1, TMEM132D, TMEM151A, TMEM151B, TMEM278, TMEM59L, TMOD2, TNR, TPPP, TRIM9, TTC9B, TUBB2A, TUBB2B, VGF, VWC2L, VXN, XKR4, ZIC4
Column: pone.0130028.s003.xlsx-moderately_enriched-display_name

Genes (235): ABCG4, ACSL6, ADAM23, ADCYAP1, ADGRA1, ADGRV1, ADORA1, AJAP1, AJM1, ALDOC, ALK, AMZ1, ANKRD24, ARC, ARHGEF4, ASIC4, ASPNAT, ATP2B3, ATRNL1, B3GALT2, B4GALNT4, BEX2, BRINP2, BRINP3, BRSK2, C2CD4C, CABP7, CACNA1A, CACNA1G, CACNA1I, CALN1, CALY, CAMK1G, CARMIL3, CBLN4, CCDC184, CCDC85A, CCK, CDH12, CDH20, CDH22, CDH4, CLDN11, CNGB1, CNNM1, CNTNAP5, CPLX2, CRB2, CRHR1, CRTAC1, DMRTC1B, DPP10, DPP6, DTNA, EEF1A2, EHD3, ENKUR, EPHB1, FAIM2, FAM133A, FAM135B, FAM163B, FAM169A, FAXC, FBXO2, FGF1, FJX1, FLRT1, FMN2, FNDC9, FRMD5, FRMPD3, FSTL5, GALNT17, GALNTL6, GHRHR, GLDN, GNG13, GOLGA7B, GPC5, GPR22, GPR83, GPR85, GRID1, GRIK1, GRIK5, GRM4, GSG1L, HEPACAM, HEPN1, HES5, HOMER1, IGSF21, INA, INSYN1, INSYN2A, INSYN2B, ISLR2, KCNA4, KCNB1, KCNB2, KCNIP3, KCNK9, KCNMB4, KCNQ5, KCNT1, KCTD8, KHDRBS2, KIAA0408, KLRC3, KRT222, L1CAM, LAMP5, LRFN1, LRRTM1, LUZP2, MAPK4, MED12L, MGAT4C, MKRN3, MPP2, MYO16, MYT1, NANOS3, NDRG4, NDST3, NELL1, NKAIN1, NLGN1, NLGN4X, NNAT, NOG, NOL4, NPTX2, NPY2R, NRCAM, NRIP3, NRN1, NSG2, NTRK2, NTRK3, NUDT11, NXPH1, OLFM2, OPRK1, OSTN, OTUD7A, PADI2, PAK3, PCDH11X, PCDH15, PCDHA4, PHACTR1, PNCK, PNMA6A, PNOC, PPFIA4, PRKCB, PRRT2, PSD, PTPRD, PTPRR, PURG, RALYL, RANBP3L, RAPGEF4, RASGEF1C, RGS6, RGS8, RIMBP2, RIMKLA, RIMS2, RIMS4, RND2, RNF103-CHMP3, RNF157, RNF182, RORB, RPE65, RPS6KL1, RXFP1, S100B, SCD5, SCG2, SCRG1, SEMA5B, SEMA6B, SEPTIN4, SERP2, SEZ6L, SGIP1, SHANK1, SHC4, SHISAL1, SLC24A2, SLC25A18, SLC25A48, SLCO1A2, SMOC1, SNORC, SNTG1, SOX10, ST6GAL2, ST8SIA5, STMN2, STUM, STXBP5L, SV2C, SYN3, SYNDIG1, SYNGR3, SYT13, SYT2, SYT4, SYT7, SYT9, TAC1, TCEAL2, TCEAL5, TMEM132E, TMEM178A, TMEM179, TMEM35A, TMEM63C, TMPRSS5, TREM2, UCHL1, UNC5A, UNC5D, VSTM2L, VSX1, WASF1, WNT7A, YPEL4, ZSCAN1
Column: pone.0130028.s003.xlsx-group_enriched-ensg_id

Genes (244): ADARB2, ADCY8, ADD2, ADGRA1, ADGRV1, AIFM3, ALDOC, AMH, ANKS1B, AQP4, ASIC2, ASIC4, ATP1A3, ATP2B3, ATP8A2, B3GALT1, BEST3, BRINP2, BSN, C10orf90, CACNA1B, CACNG4, CADM3, CALY, CAMK2B, CAMK2N2, CASQ1, CBLN4, CCKBR, CDH10, CDH18, CDH20, CDH9, CELF3, CERS1, CHD5, CHRM1, CHRM5, CHRNA4, CLVS2, CNDP1, CNMD, CNTN5, CNTN6, CNTNAP2, CNTNAP5, COL20A1, CPLX2, CRB1, CSMD1, CSMD3, CTNNA2, CUX2, DCLK2, DCX, DDX25, DIPK1C, DIRAS1, DISP3, DLGAP2, DLGAP3, DLX1, DNER, DOC2A, DPYSL5, DRD5, DYDC2, EGR4, ELAVL2, ELAVL4, ELMOD1, ELOVL2, EPHA5, ERBB4, ERICH3, ETNPPL, EYA1, FAIM2, FAM163B, FAM181A, FBLL1, FBXL16, FMN2, FNDC9, FOXG1, FRMD5, FRMPD2, FRRS1L, FSTL5, FUT9, GABRA4, GABRB1, GABRQ, GALNT9, GDA, GLDC, GLRA2, GPR12, GRIA1, GRIK1, GRM1, GRM2, HAPLN4, HCN2, HEPACAM, HRK, HTR1A, HTR5A, ICAM5, IGFL4, IGLON5, ILDR2, INA, ITPKA, KCNB1, KCNH7, KCNJ10, KCNJ3, KCNJ4, KCNK9, KCNQ2, KCTD4, KHDRBS3, KLK6, LHFPL5, LRRC3B, LUZP2, MAG, MAP7D2, MASP1, MCF2L2, MDGA2, MEGF11, MFAP3L, MLC1, MMD2, MPPED1, MYT1, NAT16, NCAM2, NECAB2, NEUROD1, NGB, NKAIN1, NKAIN3, NKAIN4, NKX6-2, NPY, NRCAM, NRIP3, NSG2, NTNG2, NTRK2, NXPH1, NXPH2, PABPC1L2A, PABPC1L2B, PAX6, PCP4L1, PCSK1N, PCYT1B, PHYHIP, PLPP4, PLPPR1, PLPPR3, PLPPR5, PNMA3, PNMA5, POPDC3, POU3F3, PPEF1, PPFIA2, PPM1E, PPP1R17, PPP2R2C, PPP4R4, PRLHR, PTPRN, PTPRZ1, RALYL, RASGRF1, RBFOX1, RBFOX3, RELN, RFX4, RIMS2, RPRM, RTN4RL2, S100B, SCG2, SCHIP1, SCN1A, SCN2B, SCN8A, SERTM1, SEZ6L, SH3GL3, SHANK1, SHC3, SHD, SLAIN1, SLC1A6, SLC24A2, SLC24A5, SLC25A18, SLC30A3, SLC5A11, SLC6A1, SLC6A12, SLITRK2, SLITRK5, SNAP91, SNCA, SOHLH1, SOX21, SPHKAP, SPOCK3, SPP1, SRSF12, ST8SIA5, STMN2, SYNGR3, SYNPR, SYT14, SYT4, TMCC2, TMEFF2, TMEM121B, TMEM130, TMEM132B, TMEM178B, TMEM179, TMEM233, TTYH1, TUBB4A, UBE2QL1, UCHL1, UNC13C, UNC5A, ZFR2, ZIC2, ZIC5, ZIM2, ZNF365
Column: pone.0130028.s003.xlsx-group_enriched-display_name

Genes (532): ACBD7, ACTL6B, ADARB2, ADCY1, ADCY8, ADCYAP1R1, ADD2, ADGRB2, ADGRB3, AIFM3, AK5, AKAP5, AMER2, AMER3, AMH, AMPH, ANKS1B, APC2, APLP1, AQP4, ARNT2, ARPP21, ASCL1, ASIC1, ASIC2, ASTN1, ATCAY, ATP1A3, ATP1B2, ATP6V1G2, ATP8A2, B3GALT1, B3GAT1, B3GAT2, B4GALNT1, BAALC, BCAN, BEND6, BEST3, BRINP1, BRSK1, BSN, BTBD17, C10orf90, C11orf87, C1QL1, C1QL2, C1QL3, C1QTNF4, C2orf80, C4orf50, CACNA1B, CACNA1E, CACNG2, CACNG3, CACNG4, CACNG7, CACNG8, CADM2, CADM3, CAMK2A, CAMK2B, CAMK2N2, CAMKV, CARNS1, CASKIN1, CASQ1, CBLN2, CCKBR, CDH10, CDH18, CDH8, CDH9, CDK5R2, CELF3, CELF4, CELF5, CELSR3, CEND1, CERS1, CHD5, CHN1, CHRM1, CHRM5, CHRNA4, CHRNB2, CLEC2L, CLVS2, CMTM5, CNDP1, CNIH2, CNKSR2, CNMD, CNP, CNTN2, CNTN5, CNTN6, CNTNAP2, CNTNAP4, COL20A1, CORT, CPNE6, CRB1, CREG2, CSMD1, CSMD3, CSPG5, CTNNA2, CTNND2, CUX2, CYP46A1, DACH2, DCLK1, DCLK2, DCX, DDN, DDX25, DGKB, DIPK1C, DIRAS1, DIRAS2, DISP3, DLGAP1, DLGAP2, DLGAP3, DLL3, DLX1, DNAJC6, DNER, DNM1, DOC2A, DPF1, DPYSL4, DPYSL5, DRD5, DRP2, DSCAM, DYDC2, EFR3B, EGR4, ELAVL2, ELAVL3, ELAVL4, ELFN2, ELMOD1, ELOVL2, ENC1, ENHO, EPHA5, ERBB4, ERC2, ERICH3, ERMN, ETNPPL, EYA1, FABP7, FAM107A, FAM131B, FAM181A, FAM181B, FBLL1, FBXL16, FEZ1, FEZF2, FGFBP3, FOXG1, FRMPD2, FRMPD4, FUT9, FXYD7, GABBR2, GABRA1, GABRA2, GABRA3, GABRA4, GABRA5, GABRB1, GABRB2, GABRD, GABRG1, GABRG2, GAD1, GAD2, GALNT9, GAP43, GDA, GDAP1L1, GDF1, GFAP, GLDC, GLRA2, GLRA3, GNAO1, GNG3, GPM6A, GPM6B, GPR12, GPR137C, GPR158, GPR162, GPR17, GPR26, GPR37L1, GPR61, GPR62, GPR75, GRIA1, GRIA2, GRIA4, GRIK3, GRIN1, GRIN3A, GRM1, GRM2, GRM3, GRM5, HAPLN2, HAPLN4, HCN2, HPCA, HPCAL4, HRH3, HRK, HS3ST2, HS3ST4, HS3ST5, HTR1A, HTR2A, HTR2C, HTR5A, ICAM5, IGFL4, IGLON5, IL17D, IL1RAPL1, ILDR2, ITPKA, JPH3, KCNA1, KCNA6, KCNC1, KCNC2, KCNF1, KCNH1, KCNH3, KCNH7, KCNJ10, KCNJ3, KCNJ4, KCNJ9, KCNQ2, KCNQ3, KCNV1, KCTD4, KHDRBS3, KIAA0319, KIAA1549L, KIF1A, KIF3C, KIF5A, KIRREL3, KLHL32, KLK6, LGI1, LHFPL3, LHFPL4, LHFPL5, LHX2, LINGO1, LIX1, LMTK3, LRRC3B, LRRC4C, LRRTM2, LRRTM4, LRTM2, LY6H, MAG, MAP1A, MAP1B, MAP2, MAP6D1, MAP7D2, MAPK8IP2, MASP1, MAST1, MBP, MC4R, MCF2L2, MCHR2, MDGA2, MEGF10, MEGF11, MEPE, MFAP3L, MGAT5B, MLC1, MMD2, MOBP, MOG, MPPED1, MT3, MYT1L, NALF1, NAPB, NAT16, NCAM2, NCAN, NCDN, NECAB1, NECAB2, NETO1, NEUROD1, NEUROD2, NEUROD6, NGB, NIM1K, NKAIN2, NKAIN3, NKAIN4, NKX6-2, NMNAT2, NPTX1, NPTXR, NPY, NR2E1, NRGN, NRSN1, NRXN1, NRXN2, NSF, NTNG2, NTSR2, NXPH2, OLFM1, OLFM3, OLIG1, OLIG2, OMG, OPALIN, OPCML, OR14I1, P2RY12, PABPC1L2A, PABPC1L2B, PACSIN1, PAQR6, PAX6, PCDH8, PCDH9, PCDHA5, PCDHGB1, PCDHGC4, PCDHGC5, PCP4L1, PCSK1N, PCYT1B, PDYN, PDZD4, PEX5L, PGM2L1, PHACTR3, PHF24, PHYHIP, PLP1, PLPP4, PLPPR1, PLPPR3, PLPPR4, PLPPR5, PLXNB3, PMP2, PNMA2, PNMA3, PNMA5, POPDC3, POU3F2, POU3F3, PPEF1, PPFIA2, PPM1E, PPP1R17, PPP2R2C, PPP4R4, PRKCG, PRLHR, PRMT8, PRR18, PSD2, PTPN5, PTPRN, PTPRT, PTPRZ1, RAB3A, RAB6B, RASGRF1, RASL10A, RBFOX1, RBFOX3, REEP2, RELN, RFX4, RGR, RGS7BP, RIMS1, RIMS3, RIPPLY2, RIT2, RLBP1, RPH3A, RPRM, RPRML, RTN1, RTN4RL2, RTP5, RUNDC3A, SCG3, SCHIP1, SCN1A, SCN2A, SCN2B, SCN3B, SCN8A, SEPTIN3, SERPINI1, SERTM1, SEZ6, SH3GL2, SH3GL3, SHC3, SHD, SHISA7, SLAIN1, SLC12A5, SLC17A6, SLC17A7, SLC1A2, SLC1A3, SLC1A6, SLC24A5, SLC30A3, SLC32A1, SLC35F1, SLC39A12, SLC4A10, SLC5A11, SLC6A1, SLC6A12, SLC6A17, SLC7A14, SLC8A2, SLC8A3, SLCO1C1, SLIT1, SLITRK1, SLITRK2, SLITRK5, SMIM17, SMIM18, SNAP25, SNAP91, SNCA, SNCB, SNPH, SOHLH1, SOX11, SOX21, SOX8, SPHKAP, SPOCK3, SPP1, SPRN, SRRM4, SRSF12, ST18, ST8SIA3, STMN4, STX1B, STXBP1, SULT4A1, SV2A, SV2B, SVOP, SYN1, SYNPR, SYP, SYT1, SYT11, SYT14, SYT3, SYT5, TAFA1, TAGLN3, TBR1, TMCC2, TMEFF1, TMEFF2, TMEM121B, TMEM130, TMEM132B, TMEM132D, TMEM151A, TMEM151B, TMEM178B, TMEM233, TMEM235, TMEM278, TMEM59L, TMOD2, TNR, TPPP, TRIM67, TRIM9, TTC9B, TTYH1, TUBB2A, TUBB2B, TUBB4A, UBE2QL1, UNC13C, VGF, VSTM2B, VWC2L, VXN, XKR4, ZDHHC22, ZFR2, ZIC2, ZIC4, ZIC5, ZIM2, ZNF365
Column: pone.0130028.s003.xlsx-enhanced-ensg_id

Genes (519): ABCG4, ACSBG1, ACSL6, ADAM11, ADAM22, ADAM23, ADCY2, ADCYAP1, ADGRB1, ADGRL3, ADORA1, AGAP2, AGBL4, AJAP1, AJM1, AKAP5, ALK, AMZ1, ANKRD24, ANKRD34C, ANLN, ANO3, AP3B2, APBA1, APBA2, ARC, ARHGDIG, ARHGEF4, ARK2C, ASPHD1, ASPNAT, ASTN1, ATL1, ATOH7, ATP1A2, ATP2B2, ATRNL1, B3GALT2, B4GALNT4, BDNF, BEX1, BEX2, BEX5, BHLHE22, BMERB1, BRINP3, BRSK2, BTBD8, C14orf132, C1QTNF4, C2CD4C, C3orf80, CA10, CA14, CABP1, CABP7, CACNA1A, CACNA1G, CACNA1I, CACNB1, CACNB4, CADM4, CADPS, CALN1, CAMK1G, CAMK2N1, CARMIL3, CBARP, CCDC177, CCDC184, CCDC85A, CCK, CDH12, CDH22, CDH4, CDH7, CDK5R1, CDKL5, CELSR3, CGREF1, CHL1, CHST1, CHST6, CIT, CLCN4, CLDN11, CLIP3, CLVS1, CNGB1, CNNM1, CNR1, CNTN1, CNTNAP1, COLGALT2, CORO2B, CORT, CPE, CPLX1, CPNE9, CPT1C, CRB2, CRHR1, CRMP1, CRTAC1, CSRNP3, CTXN1, CTXN2, CX3CR1, DAGLA, DBX2, DISP2, DLEU7, DLG2, DMRTC1, DMRTC1B, DNM3, DOCK3, DPP10, DPP6, DPYSL4, DRD1, DSCAML1, DTNA, DYNC1I1, EEF1A2, EFNB3, EHD3, EIF4E1B, ENKUR, ENTREP2, EPHB1, EPHX4, EXTL1, FAM133A, FAM135B, FAM169A, FAM171A2, FAM171B, FAM234B, FAM81A, FAT3, FAXC, FBXO2, FBXO41, FGF1, FGF14, FJX1, FLRT1, FREM3, FRMPD3, FSD1, GABRB3, GALNT13, GALNT17, GALNTL6, GAREM2, GDF1, GHRHR, GJC2, GLDN, GLRB, GNAZ, GNG13, GOLGA7B, GPC5, GPR173, GPR19, GPR22, GPR3, GPR37, GPR52, GPR61, GPR83, GPR85, GPRC5B, GPRIN1, GRIA3, GRID1, GRIK2, GRIK4, GRIK5, GRIN2A, GRIN2B, GRM4, GRM7, GSG1L, HCN1, HEPN1, HES5, HES6, HEY1, HHIPL1, HOMER1, HS6ST3, HSD11B1L, HSPA12A, HTR3B, IGSF21, INSYN1, INSYN2A, INSYN2B, IQSEC3, ISLR2, JAKMIP1, JAKMIP2, JAKMIP3, JPH4, KCNA2, KCNA4, KCNB2, KCND2, KCNH5, KCNH8, KCNIP1, KCNIP3, KCNIP4, KCNJ6, KCNK12, KCNK4, KCNMB4, KCNN3, KCNQ5, KCNS1, KCNS2, KCNT1, KCTD16, KCTD8, KHDRBS2, KIAA0408, KIAA0513, KIF5C, KLHL1, KLRC2, KLRC3, KNDC1, KRT222, KSR2, L1CAM, LAMP5, LGI3, LMO3, LMTK1, LRFN1, LRFN2, LRFN5, LRP1B, LRRC4, LRRC4B, LRRC55, LRRC7, LRRN1, LRRTM1, LRRTM3, LSAMP, LYPD1, MAGED4, MAGED4B, MAGEE1, MAGEE2, MAGI2, MAP6, MAPK4, MAPK8IP1, MAPT, MARCHF4, MCHR1, MED12L, MGAT4C, MKRN3, MLLT11, MMP16, MPP2, MTCL3, MTMR7, MYH15, MYO16, NACAD, NALCN, NANOS3, NAP1L2, NAP1L3, NBEA, NCS1, NDRG4, NDST3, NEFM, NELL1, NELL2, NEXMIF, NGEF, NKX2-2, NLGN1, NLGN3, NLGN4X, NMNAT2, NNAT, NOG, NOL4, NOS1AP, NOVA1, NOVA2, NPAS3, NPAS4, NPTX2, NPY2R, NRG3, NRN1, NRXN3, NSF, NTM, NTRK3, NUDT11, NWD2, NYAP1, NYAP2, OLFM2, OPN4, OPRK1, OPRL1, OR2L13, OSTN, OTUD7A, PADI2, PAK3, PAK5, PALM2AKAP2, PANX2, PCDH10, PCDH11X, PCDH11Y, PCDH15, PCDH19, PCDH20, PCDHA1, PCDHA10, PCDHA11, PCDHA4, PCDHA6, PCDHAC2, PCDHGA1, PCDHGA10, PCDHGA7, PCDHGB6, PCDHGC3, PCLO, PCSK1, PDXP, PGBD5, PHACTR1, PHYHIPL, PIANP, PLCB1, PLEKHB1, PLXNB3, PNCK, PNMA6A, PNMA8A, PNMA8B, PNOC, POU3F4, PPFIA4, PPP2R2B, PRKCB, PROKR2, PRR7, PRRT2, PRRT3, PSD, PTCHD1, PTPRD, PTPRR, PURG, RAB33A, RAB39B, RAB3C, RANBP3L, RAPGEF4, RASGEF1A, RASGEF1C, RCOR2, RESP18, RFTN2, RGMA, RGS20, RGS4, RGS6, RGS7, RGS8, RHBDL3, RIMBP2, RIMKLA, RIMS1, RIMS4, RND2, RNF103-CHMP3, RNF112, RNF157, RNF175, RNF182, RNFT2, ROBO2, RORB, RPE65, RPS6KL1, RTBDN, RTN4R, RXFP1, SALL3, SAMD14, SBK1, SCAMP5, SCD5, SCG5, SCN3A, SCRG1, SEC14L5, SEMA5B, SEMA6B, SEPTIN4, SERP2, SEZ6L2, SGIP1, SGTB, SH2D5, SHC4, SHISA9, SHISAL1, SLC22A17, SLC24A4, SLC25A48, SLC35F3, SLC45A1, SLC6A11, SLC6A15, SLC6A7, SLC7A11, SLCO1A2, SLIT1, SLITRK3, SMIM43, SMOC1, SNORC, SNPH, SNTG1, SNX32, SORCS3, SOX1, SOX10, SOX2, SPOCK1, SPRN, SPTBN4, SRCIN1, SRGAP3, SSTR2, ST6GAL2, STAC2, STMN3, STUM, STX1A, STXBP5L, SV2C, SYN3, SYNDIG1, SYT12, SYT13, SYT16, SYT17, SYT2, SYT6, SYT7, SYT9, TAC1, TAFA2, TAFA5, TCEAL2, TCEAL5, TCEAL6, TCEAL7, TGFBR3L, TMEFF1, TMEM132A, TMEM132E, TMEM145, TMEM169, TMEM178A, TMEM196, TMEM240, TMEM35A, TMEM63C, TMEM74, TMPRSS5, TREM2, TRIM46, TRIM67, TRPC5, TTBK1, TTLL7, TUBB3, UGT8, UNC5D, UNC79, UNC80, VAX2, VSNL1, VSTM2A, VSTM2L, VSX1, WASF1, WASF3, WDR17, WNT10B, WNT7A, YPEL4, ZIC1, ZNF488, ZNF536, ZNF804A, ZSCAN1
Column: pone.0130028.s003.xlsx-enhanced-display_name

Paper: PMC4468152
